Source: Rummagene, which extracts columns of genes from supplementary tables. Genes are given as human symbols even where the study used another organism, and not in the table's order.

Genes (10): CBL, HUWE1, NEDD4, SMURF1, SMURF2, SYTL4, UBE3C, UBR5, WWP1, WWP2
Column: CAM4-13-e7082-s001.docx-0-Gene_symbol

Paper: PMC10923047
